Paper: PMC8115531 (part 1 of 2)
Source: Rummagene, which extracts columns of genes from supplementary tables. Genes are given as human symbols even where the study used another organism, and not in the table's order.

Column: 41523_2021_258_MOESM2_ESM.xlsx-Sheet1-Kinases
Caption: and acquired resistance patterns of the kinome to lapatinib treatment could be blocked by JQ**1**  Supplementary Data 1
Genes (505): AK2, RPS6KL1, STK32A, CAMK1G, NME7, AURKC, TXK, CSNK1E, MAPK7, SBK1, HASPIN, RPS6KA6, PIK3CA, TK2, BLK, RAF1, LRRK2, PIK3CG, PFKM, FCSK, PIP5K1B, CDK18, SNRK, PTK2B, SPEG, MOK, GRK7, AURKB, PIK3C3, MAP2K1, ERBB2, MLKL, PHKG1, MTOR, MAPK10, GSK3A, VRK2, ROCK1, EPHA2, KSR2, NME3, STK39, CIT, CAMK1D, SGK1, HK1, RIPK4, TP53RK, PDXK, LIMK2, MAP4K2, DYRK1B, ROR1, MYLK, RPS6KA4, CDK7, PDPK1, DGKQ, COQ8B, PAK1, STRADA, MKNK1, CDK3, FGFR3, CLK1, CLK2, EPHB2, RPS6KB2, RET, JAK1, IP6K3, TGFBR1, MAP3K6, PCK2, GRK2, RPS6KA5, CDK16, MAPK8, PGK2, DCK, PIP4K2A, GK, PRKD3, BCKDK, MASTL, MYLK3, MAPKAPK5, NTRK1, TSSK1B, IRAK1, HUNK, TEX14, CHKA, MAP3K3, MYLK2, NEK6, MAP2K5, TRIM28, MAPK3, NLK, EPHB6, LATS2, TESK1, PRKD2, NEK2, ALK, NEK9, CSNK1A1L, PIM3, NEK11, LMTK2, ABL2, MINK1, ACVR1B, RSKR, RIOK2, DYRK4, EIF2AK4, CDKL5, TEK, ROS1, CDKL3, CSNK2A1, MAP4K3, FLT4, AKT1, MYLK4, FGFR2, ABL1, ADK, PNCK, TRIB3, PEAK1, EGFR, MAP2K7, INSR, PKN1, DCLK1, PLK1, CDK19, FASTKD5, CSNK2A2, ATR, NME4, PRKAA2, DCLK2, SCYL1, TNNI3K, CHUK, STK38L, WEE1, MAK, PBK, PLK5, CDK20, NRBP1, MAPKAPK3, OBSCN, NRK, PIK3CB, EPHA6, PRKACG, PDK3, NTRK3, ALPK2, STK10, PDIK1L, PFKP, MAST4, LRRK1, STYK1, NME5, PIK3C2A, NEK5, MET, WHR1, MAP2K3, MAP3K8, TTBK1, OXSR1, MERTK, PKN3, CDK11B, BMPR1A, HCK, PIM2, EPHA5, SMG1, FYN, GSK3B, TNK1, ITK, SCYL3, HYKK, PLK3, NME1, EIF2AK3, IP6K2, MAP2K2, SRMS, PRKCG, PRKCQ, STK31, ANKK1, STK32C, CDK6, MAP3K14, BMX, CDK1, ADCK2, TAOK3, JAK3, CAMK2G, DAPK2, RPS6KB1, AAK1, PRKG2, CDKL2, MST1R, TRPM7, STK36, CILK1, TSSK6, BUB1, PI4K2B, TNK2, PAK3, WNK3, CAMK2D, CDK2, NTRK2, KALRN, DAPK1, BRD3, STK24, PPIP5K1, GRK3, WNK1, DYRK2, PDK1, SIK2, RPS6KC1, EPHA1, CKMT2, RPS6KA2, LMTK1, EPHA10, TSSK2, CAMK4, PRP4K, AURKA, IRAK2, MELK, BRD2, ULK1, NPR1, TRIO, RPS6KA1, ROCK2, AMHR2, MAP2K6, CSF1R, RNASEL, LYN, MAP3K7, BRAF, PRKCE, DMPK, EPHA8, MAPK6, ULK3, MAP4K1, CDC42BPB, IPMK, MAP3K19, TAOK1, CDK4, BMPR1B, TNIK, MAP3K12, PFKL, CDK8, RIOK3, ACVR2A, ALPK1, CSNK1D, TLK1, LTK, PRKDC, HIPK3, NEK7, PRKCD, ERN1, STK38, AK1, PKMYT1, DCLK3, MKNK2, SCYL2, HK2, ADCK1, PIK3R4, UHMK1, RIPK2, BRSK2, ARAF, FLT1, MAP3K13, ULK2, CAMKK2, NME6, MARK2, CAMK2A, MAPK4, MAST2, PRKAA1, FGFR1, KHK, CSNK1A1, ILK, SRPK1, MAP3K9, NEK10, PRKCI, RIPK3, ROR2, CDC7, TRIM24, PAK5, KIT, PGK1, PDGFRA, MAPK9, ULK4, EPHA4, KDR, SGK2, DDR1, MAPKAPK2, IRAK3, NEK1, PIP5K1A, PINK1, PIKFYVE, PIM1, CASK, WEE2, HIPK2, JAK2, CAMKK1, ACVR2B, CDK15, ERBB3, GUCY2C, CDK13, EPHB3, MAP2K4, SIK1, AXL, PLK4, TTK, EIF2AK1, VRK1, TRIB1, MAPK15, GRK4, TIE1, PIK3CD, IP6K1, MUSK, PRKCZ, YES1, SGK3, TYRO3, GRK5, GRK6, MARK3, PTK2, ACVR1, LCK, KSR1, STK40, IGF1R, ALPK3, NEK4, STK4, BRSK1, SRPK2, BMPR2, STK3, BMP2K, MAP4K4, FGFR4, COQ8A, PIP5K1C, MAP3K5, CAMK2B, PAK6, TRPM6, TESK2, CDK10, PIP4K2C, ZAP70, FGR, PHKG2, BTK, RYK, TBK1, MAST1, DYRK1A, BRD4, IKBKB, CSNK1G1, PDK2, IKBKE, GALK1, SRC, DDR2, CDK9, STK32B, PRKCH, PIP4K2B, PTK7, CLK4, PAK2, STK17A, GUCY2F, IRAK4, MAP3K11, TSSK3, PRAG1, EPHA3, PRKCA, CSNK1G3, CDK17, RIOK1, CHEK1, PKN2, TEC, LIMK1, MAP3K2, CDK14, STK33, PKM, CSNK2A3, CHEK2, CDKL1, FRK, CAMK1, CHKB, TLK2, ERBB4, GRK1, CLK3, CDC42BPA, ADCK5, MARK1, ACVR1C, WNK4, MAP3K4, EIF2AK2, NUAK1, PRKACB, PRKG1, HIPK1, PXK, PSKH1, PRKX, PPIP5K2, SIK3, PDK4, STK17B, EPHB4, SLK, VRK3, MAP4K5, PAK4, MAP3K1, PRKACA, TAOK2, SYK, NRBP2, MAPK1, STRADB, STK25, ATM, FER, PKDCC, FASTK, PI4KA, EPHB1, TTBK2, EEF2K, FES, TRIB2, TYK2, GUCY2D, SBK2, STK16, TGFBR2, PLK2, TBCK, PASK, LATS1, STK11

Column: 41523_2021_258_MOESM2_ESM.xlsx-Sheet1-Transcription_Factors
Caption: and acquired resistance patterns of the kinome to lapatinib treatment could be blocked by JQ**1**  Supplementary Data 1
Genes (866): HDX, NCOR2, ZNF236, IRX6, TFAP2D, EHF, AIRE, ARID4A, GATA1, ZNF408, ZNF407, EN1, ETV5, FOXR1, ZNF774, ZNF557, ZNF573, NR2F2, MSX2, TEF, ZNF317, SMAD2, FOXE1, MYC, ZNF337, ZFHX3, ZNF80, CREB5, KLF7, CAMTA2, KDM5C, LHX9, DMTF1, ALX1, ARX, OLIG1, SMAD1, ESR2, IRF6, TFAP2B, DMRTA2, GATAD2B, OTX1, ZFAT, HBP1, ST18, ZNF12, SMAD3, SOHLH1, NANOG, ZNF621, CEBPD, VEZF1, BCL6, TBX3, POU4F1, REST, GATA2, IRF3, NR1H3, TBX1, ZNF662, ISL2, TCF12, LHX5, ZNF860, NFX1, MEOX1, THAP9, THAP4, ZHX3, NFATC3, NCOR1, RXRA, RBAK, ETV3, ZNF713, FOXR2, ZBTB47, GCM1, FOSB, RARA, VSX1, EMX2, EAF2, ZNF300, CEBPE, ZNF142, FOXK1, ZNF467, IKZF2, NFE2L3, NR2E1, ZZZ3, ZNF740, BARHL1, HLX, AFF1, MBD2, RCOR3, WIZ, KLF12, LCORL, ETV1, FOXO3, FOXK2, TULP4, ZNF780A, NKX3-1, NEUROD4, SREBF2, THRB, GATA4, ZNF343, ZBTB35, HHEX, MEOX2, BATF, SOX7, NRF1, SOHLH2, ASCL2, IRF7, FOXN1, NR4A3, ZNF664, TSHZ1, ZBTB17, GABPA, BACH2, CREM, AHR, PPARA, TFAP2A, ZNF846, RUNX3, KDM5A, MBD4, XBP1, HEY1, ZNF367, FEZF2, GATA5, GSC, TSC22D1, KLF8, ZNF516, TCF7, TFEB, BATF2, HMGA1, HAND1, VTN, LHX4, PRDM13, DMRTC2, NFE2L1, POU1F1, THAP7, ERG, TFDP1, ZNF341, ZNF628, SP8, MLXIP, CDX2, FOXN4, PRDM10, TCFL5, TWIST2, TCF7L1, ZFP90, STAT4, INSM2, CDX1, GATAD1, ZNF778, IKZF1, IRX4, TBX10, PROP1, CREB3L2, EBF2, FOXA2, LEUTX, FOXD4L3, ZSCAN23, AR, KLF5, ZBTB10, AHRR, CUX1, SOX4, HELT, PRDM5, BHLHE23, BACH1, ZNF311, SATB2, NPAS4, PIAS1, PHOX2A, ZBED4, SMARCC1, TAL1, SNAI3, PITX3, PAX5, HES7, TP73, NR5A2, ZNF597, CREB3L1, ZNF189, FOXA3, RNF138, STAT6, TTF1, MLXIPL, ZNF217, ZNF267, THAP1, ZBTB2, ZNF496, ZEB1, ETS1, ZNF589, ID4, CDC5L, RARB, ZNF678, ZFP1, HOMEZ, TLX1, BHLHA15, OSR1, CUX2, SOX6, ZNF800, ZNF683, ZNF423, DRGX, HIVEP2, NR2E3, KDM5B, ZNF596, ZNF717, ARGFX, SOX8, ARID5A, NR6A1, NFATC4, ATF6, REL, RFX5, NFAT5, ZFTA, RCOR1, ZNF195, NKX2-5, NKX2-4, NR2C1, SPZ1, VSX2, MBD3, EGR3, DLX1, HIC2, MXD1, RFX1, DBP, PITX2, NFYC, HIC1, ZNF558, ESRRB, MBD1, MITF, RXRB, TERF2, BMAL1, NFXL1, TADA2B, RFX3, SP3, INSM1, PKNOX1, PRRX1, ZNF575, LHX3, SSRP1, NR1I2, GLI2, TERB1, ZNF33B, NFKB1, ZBTB40, ZNF641, MEF2D, YY1, DMRT2, KLF17, ZNF827, NR3C2, DEAF1, ZNF281, SOX12, TOX4, ZFP37, FLI1, VDR, BHLHE40, ETV4, PLAGL2, NEUROD6, POU2F3, GRHL3, NRL, FOXJ3, ZNF648, MYNN, TSHZ3, NKX2-1, SUB1, TGIF1, ZBTB8A, IRF5, MGA, ESRRA, FEZF1, ZNF644, HEYL, SIX3, PAX6, TRERF1, TSC22D3, HNF1B, DNAJC1, TFEC, DBX2, ZNF770, KLF2, DNAJC2, PAX8, MYB, PAX1, ARID4B, ZFP42, ZNF507, RREB1, SIX4, ESX1, ZNF76, ZNF335, PRDM14, USF2, MSC, ZNF572, ARNT2, ZSCAN2, RAX, ATF3, LBX1, HMGB2, TCF21, IKZF4, PATZ1, PAX3, EOMES, VAX2, LHX2, PITX1, RELA, PRRX2, GTF2IRD1, ZHX2, TP53, FOXL2, NR0B1, SIX2, MYBL1, KLF15, IRF2, MYCN, MNX1, E2F5, NPAS2, E2F7, NFATC1, FOXD4, ELF5, MEIS3, ZNF674, ZNF436, ZBTB12, L3MBTL4, FOXS1, MNT, FOS, PIAS3, CREBL2, NFIA, DMBX1, ZNF3, NEUROD1, DLX4, AFF3, GATA6, ZNF594, ZNF532, JARID2, CEBPB, OTX2, LHX1, BARX2, NEUROG3, MAFB, POU3F1, SREBF1, HES5, PRDM12, ZNF536, MEF2A, DMRT1, CSDC2, ARID3A, PAX9, PRDM15, ZBTB7B, ETV7, SP5, SIX6, ZNF26, ATOH7, RFX8, ZBTB20, ELF2, TERF1, ALX3, TSC22D2, MYT1L, ZFP64, POU4F2, MECOM, ZNF821, MSX1, STAT1, IRF1, NFIB, ELF4, ARNT, LIN28B, SHOX2, YY2, ZNF513, POU5F1, NR1D2, ZNF148, ZNF473, ZBTB34, MXD3, NR3C1, ZBTB3, E4F1, TADA2A, TBXT, ZBTB7C, RELB, NR1I3, ZNF143, IRX2, EGR2, ZNF358, BBX, TBX15, SNAI1, HOPX, TOX3, MESP1, MXI1, SP4, ZNF202, BCL11B, ZNF157, TBX19, GLIS2, ZNF639, BCL11A, NKX2-3, SOX10, ZEB2, BARHL2, MLX, ZNF354A, ESR1, LMX1B, RFX2, KLF10, TFAP2E, RCOR2, TSC22D4, PAX2, TFE3, PKNOX2, ZNF483, ZNF410, ZNF384, TBX18, TFDP3, ZBTB37, RFX6, TEAD4, THAP8, HMGB1, ZNF655, ONECUT2, HOXB13, MAF, ZNF484, LEF1, JUND, IRX3, HES6, ZBTB42, NFIC, PHOX2B, CSDE1, ZFP62, ATF4, THAP2, ZNF114, AFF4, NFIL3, PROX1, EBF3, WT1, ATF7, THAP12, HMG20A, ZNF319, ATF2, NR4A1, FOXP1, GLI3, ZMIZ1, KLF3, ZNF286A, USF3, IKZF5, ATF1, MTF1, OSR2, NFATC2, POU4F3, NPAS1, FOXA1, ONECUT1, HES1, MYSM1, HIVEP1, TP63, ZNF302, UBTF, ID2, THAP6, CARHSP1, DLX2, PRDM8, MYT1, ZSCAN29, ASCL3, NHLH1, ZNF334, GMEB2, FOXN2, SRF, NKX6-1, GMEB1, TEAD2, ZNF70, BAZ2B, ZNF219, TFAP4, TCF4, FOXB1, ZNF74, NEUROG1, PIAS2, NR1H4, SMAD6, GBX2, KLF13, SOX30, USF1, HES3, HEY2, ZKSCAN2, SOX21, FOXO4, ZNF292, GLIS3, FEV, FOXD4L1, CLOCK, ZFPM1, SOX11, NEUROG2, FOXP3, NKX3-2, PBX1, HIVEP3, ZGLP1, ZNF366, SPDEF, ZBTB11, ZNF652, SMARCE1, KLF6, TLX3, HESX1, TFAP2C, ADNP, MECP2, MYOD1, PBX4, BHLHE22, PRDM6, ATOH8, FOXG1, TEAD1, PRDM1, POU6F2, KLF9, SOX2, HNF4A, HMGXB4, VENTX, TGIF2, KLF4, ARID1A, CEBPG, RFX4, ZNF333, CRX, ZNF79, TBX2, ZNF169, ETV6, CIC, DLX5, TAL2, TFAM, TULP2, PBRM1, ZFP91, E2F3, MAZ, MAX, SMAD4, ZFP57, HINFP, RORC, ZNF691, ZNF697, HMBOX1, ZNF710, HES4, ZNF165, DMRTB1, MEIS2, SNAPC4, GTF3A, JUN, MEF2B, HIF1A, HNF4G, NFE2L2, PBX3, FOXJ1, SMAD5, ZBED2, BNC2, LITAF, EN2, LHX6, ELK3, GCM2, NR5A1, NPAS3, E2F6, ZNF180, ZXDC, E2F8, NFYB, EMX1, ZBTB24, GRHL2, RERE, CREB3, TLX2, BARX1, OLIG3, NKX6-2, TBX5, FOXN3, ZNF705A, TFDP2, MAFK, FOXO1, NFE2, SMAD7, GFI1, SOX9, ARID3B, ZNF500, GSX2, BCL6B, ARID5B, PGR, ID1, FOSL2, MYOG, LYL1, MIER3, RUNX1, ZNF653, IRX1, ZNF684, ZNF510, ZNF92, ELF3, ZBTB16, ZNF451, ZFX, ZNF275, ZKSCAN1, POU3F2, ZNF239, ZBED3, SOX13, POU2F1, LCOR, PRDM2, ZNF782, ZNF141, LMX1A, BMAL2, NR2F6, PAX4, UBP1, ZNF18, PLAGL1, FOSL1, BATF3, ZNF133, ETS2, FOXP4, ZNF287, MAFF, ZBTB44, SIM1, NFYA, SP100, NKX6-3, CTCF, EBF1, MEIS1, ZNF519, GSX1, L3MBTL1, SOX17, SOX1, ZMIZ2, MTA1, HMGA2, ELK4, MAFG, TCF7L2, FIGLA, TUB, ZNF512, PAX7, NR4A2, ZNF391, SALL4, EVX1, SCRT2, ZNF711, BAZ2A, ZBTB49, NFKB2, CAMTA1, TBX6, SMAD9, ZSCAN20, GTF2IRD2, ZBTB41, SNAI2, ZNF184, ZNF22, EGR1, GFI1B, ZNF276, ZBTB38, ZNF786, TBX21, KLF16, VAX1, DPRX, SPI1, ZNF362, DMRTA1, CTCFL, SETDB2, THAP5, MTA2, PPARG, MTA3, ALX4, HLF, OVOL2, NR0B2, E2F1, ZFP41, NR2F1, ZXDB, NR2C2, ELF1, OTP, PMS1, IRF4, EBF4, HMGXB3, ZNF554, GLIS1, GATA3, ZNF707, SATB1, TFCP2L1, CREB3L3, ZNF77, FOXI1, HMGB3, ZNF296, BHLHE41, NHLH2, ETV2, STAT5B, ZNF175, DDIT3, THAP10, RORA, TOX2, CREB1, TBR1, LHX8, ESRRG, NSD2, MXD4, PLAG1, MIXL1, HMX2, HNF1A, ZNF705D, IRF8, ZXDA

Column: 41523_2021_258_MOESM4_ESM.xlsx-Sheet1-nearby_Kinases
Caption: We performed ChIPseq analysis of FOXA1 in the ER- SKBR-**3**  Supplementary Data 3
Genes (500): CDK16, INSR, AMHR2, PIK3CA, BMPR2, FLT4, IRAK1, UHMK1, CDK13, PTK7, BCKDK, MAP2K2, ADCK2, TSSK3, EEF2K, SGK1, NLK, SRC, ALPK1, EPHA6, DYRK1A, LMTK1, PAK6, MERTK, MAP3K9, NEK6, SCYL2, RPS6KA5, NTRK1, PAK1, MAPK6, AXL, SMG1, MARK2, PIP4K2A, SPEG, PLK2, CKMT2, DAPK1, MAP3K14, PIP5K1B, CLK3, PRKCA, PRKD2, HK1, TRIB2, MAPK1, TIE1, ILK, PRKAA2, NME5, EIF2AK2, MAP4K3, BTK, CDK14, EIF2AK4, ATM, HUNK, IGF1R, PIK3R4, HASPIN, ERN1, BRSK2, PRKACA, MKNK2, PDPK1, RPS6KA6, BLK, CDC42BPB, CDKL5, FGFR1, WNK4, BMPR1A, SGK2, CAMKK1, PIKFYVE, PIM2, LCK, EPHB2, GRK4, MAP3K3, TGFBR1, PRKCI, JAK3, MASTL, EPHA8, ULK4, STK4, CSNK1G2, PBK, NME3, MAP3K19, HIPK3, MAP3K8, LATS2, MARK3, PLK1, VRK3, PIP5K1A, STK32C, PKN1, MAP2K1, AK2, PRKCD, KSR1, FASTK, HCK, PHKG1, WHR1, PIM3, RIOK1, MKNK1, TGFBR2, NEK11, PLK5, TYK2, MAP2K4, TESK1, ERBB3, MOK, PI4KA, MYLK4, PCK2, TRIM28, FGR, EPHB3, MAP2K6, OBSCN, FES, AAK1, BRSK1, TAOK2, CDC42BPA, DCLK2, CHEK1, ZAP70, VRK1, MAP2K5, NRBP2, SRMS, YES1, TEC, PRKAA1, CSNK1G3, CDK15, PLK3, DCLK3, MAP3K2, ADK, BMPR1B, TSSK2, AURKB, KHK, IP6K3, SIK1, STK38L, CAMK4, MAP3K4, NPR1, CLK1, LIMK1, NME1, TRIB1, FLT1, GK, AK1, PASK, FASTKD5, RIOK3, STK10, DMPK, CSNK1E, ROCK1, SCYL1, CAMK2B, CDK20, ALPK2, KSR2, PDK2, MAP3K5, PIP4K2B, CAMK1, STK32B, EPHA10, MAP2K7, PRKDC, PFKP, BRD3, DDR1, GRK3, TRIO, WNK1, CSNK1A1L, NEK4, NEK9, TRPM6, FCSK, MAP3K13, LRRK1, STK38, MAST1, TLK1, NEK1, PRKG2, DYRK4, SLK, PIK3CB, PDK4, LATS1, SBK1, IPMK, TBK1, TTBK2, HK2, PPIP5K1, ABL2, STK39, PGK1, LTK, PLK4, TSSK1B, NUAK1, PTK2, TNK1, PIM1, PPIP5K2, MYLK, RIPK4, TNIK, CDK17, MARK1, PRKX, RNASEL, PHKG2, STK11, TBCK, BRD2, PRKCE, RIOK2, AURKC, CDK10, PIP4K2C, GRK6, PIP5K1C, CAMK1G, PINK1, RSKR, CSNK1A1, DAPK2, STK24, PFKM, STK17A, EPHB6, NEK2, IRAK2, PRKACG, OXSR1, PSKH1, MTOR, STK17B, STK31, MYLK2, TTBK1, ADCK1, TESK2, FYN, MELK, CDK11B, MAPKAPK2, CAMK1D, GRK5, CAMK2G, KIT, CHKA, MAPK7, CDK8, CHUK, ERBB2, ROS1, MYLK3, IRAK4, TNNI3K, ACVR1C, EPHA5, EPHA2, CDC7, PDXK, SBK2, SCYL3, PRKG1, PAK5, TEK, WEE1, BUB1, RPS6KB2, PFKL, BMP2K, MINK1, SRPK1, RET, TTK, MAP4K1, EPHA1, HIPK2, AGK, ARAF, TK2, KDR, PGK2, MAPK8, NEK3, GRK1, TLK2, CDK18, WEE2, PXK, MAPK4, SGK3, PRP4K, RAF1, GUCY2F, FRK, NRBP1, VRK2, FGFR4, WNK3, PKN3, PRKCG, CDK6, SIK3, NTRK2, PRKCQ, CDKL2, TAOK3, MAP3K11, PIK3CD, ITK, BRAF, JAK2, ADCK5, STRADA, PNCK, MAPKAPK5, MAP4K4, RPS6KA2, PDGFRA, LYN, ALPK3, GRK2, CHEK2, MAST2, CASK, CDK3, EPHA4, COQ8B, EIF2AK1, MAPK10, PI4K2B, PKN2, PRAG1, PAK4, CAMK2A, MET, CILK1, ATR, CDK4, MAP2K3, NME7, ACVR2A, CSF1R, MST1R, JAK1, PRKD3, MAP3K12, NEK10, EGFR, KALRN, RIPK3, NME6, PDK1, COQ8A, CLK2, FGFR2, DYRK2, TRPM7, ULK3, GUCY2C, PKDCC, CSNK2A3, GALK1, BRD4, IKBKB, PTK2B, MAPK3, CDK2, PDIK1L, MLKL, SRPK2, EPHB4, FER, PIK3C2A, TNK2, DYRK1B, ROCK2, STK16, GUCY2D, LIMK2, NME4, TRIM24, PDK3, ROR1, CSNK2A2, HYKK, MAPK15, CDK1, ULK2, ALK, RPS6KC1, HIPK1, CDK19, ABL1, FGFR3, CIT, AKT1, MAPK9, CDK9, CSNK1G1, DCK, TP53RK, RPS6KA1, MAP3K7, TXK, MAP3K6, CAMKK2, CDK7, AURKA, PEAK1, NEK5, MAP3K1, ERBB4, BMX, ULK1, GRK7, PAK2, STYK1, CAMK2D, MUSK, PRKCZ, CHKB, DCLK1, MAK, ACVR1B, IRAK3, ACVR1, NRK, CDKL3, RPS6KL1, TAOK1, TEX14, PKM, MAPKAPK3, RIPK2, LRRK2, PRKACB, PAK3, ANKK1, ROR2, STK40, PRKCH, MAP4K5, SIK2, IP6K2, NEK7, RPS6KA4, MAST4, RPS6KB1, SNRK, STRADB, CSNK2A1, PIK3CG, PKMYT1, TSSK6, STK25, STK3, SYK, STK32A, STK33, RYK, GSK3A, IP6K1, EIF2AK3, CDKL1, CLK4, CSNK1D, GSK3B, DDR2, MAP4K2, STK36, LMTK2, ACVR2B

Column: 41523_2021_258_MOESM4_ESM.xlsx-Sheet1-nearby_Transcription_Factors
Caption: We performed ChIPseq analysis of FOXA1 in the ER- SKBR-**3**  Supplementary Data 3
Genes (846): ZBTB11, ZNF716, KLF9, NR2F2, FOSB, NFXL1, PATZ1, ESRRG, ZNF335, GLIS1, ZNF76, ZNF267, HAND1, FOS, CSDE1, TADA2B, MBD1, TSC22D2, NR5A2, KLF4, MAFK, GATA5, ZNF683, NPAS3, DNAJC2, ZNF705A, ZBED3, IRF5, FEZF2, ZNF358, STAT1, DMRTA1, EAF2, TBXT, ZNF18, MYB, ZNF184, RELB, FOXN3, TOX3, ZNF362, POU4F1, KLF13, CREB5, IRX6, ESRRA, SPZ1, ZNF202, ZNF786, NR0B1, PRDM12, ARID5A, PRDM14, ZNF410, ZNF296, ZNF572, FOXR2, MIXL1, SP8, ZFP37, GATAD2B, PPARG, KLF16, PRDM15, CREB1, MBD4, CLOCK, KLF3, THAP6, RAX, RFX4, ZXDB, JARID2, HLX, TSC22D1, HIVEP2, ESRRB, KDM5B, GSC, SIM1, MNT, ZNF3, ZNF628, ZBTB40, ZNF507, MYBL1, MESP1, NEUROD6, FOXO4, NR2F6, ZNF148, E2F3, ZBTB35, ARID3B, TBX5, AR, NCOR1, HMG20A, NFIA, FOXK1, PLAGL2, ZNF597, TLX1, ARID3A, FEZF1, FOXD4L3, SHOX2, IRF4, FOXN1, CREBL2, THAP4, MLXIPL, CARHSP1, OLIG1, ZMIZ2, NFYA, NFAT5, GTF2IRD1, ZNF740, ZNF589, TOX2, PPARA, SOX17, AFF4, TBX19, L3MBTL1, GSX2, OSR1, SOX4, BARX1, RNF138, ZNF717, ELK3, TFAP2C, ESR1, ARID1A, IRX2, ZBTB7C, ZNF276, IRF7, PMS1, ZBTB47, NKX6-3, RORA, EVX1, TCF7L1, ISL2, BARHL1, ZNF22, PRDM13, HMGB1, NFE2, ZEB1, BMAL1, CEBPA, POU2F3, ZNF391, ZFP91, TSC22D3, RARB, WIZ, NKX2-4, NPAS2, DMRTC2, TFEC, FOXO3, TTF1, ZNF500, HESX1, CUX2, MAF, MXI1, ZBTB24, PHOX2A, NEUROD1, LEF1, ZNF70, TFAP2D, NFIL3, DMTF1, ZNF484, KLF17, RUNX3, SUB1, CTCFL, TP53, RREB1, LITAF, ZNF436, MNX1, MTA1, ZMIZ1, EMX1, ZNF236, ZBTB37, TCF12, ZFP42, ARNT, RFX3, ID3, HHEX, SREBF1, NFATC3, ZNF678, ZNF157, TCF4, ZBTB12, BACH1, EOMES, XBP1, CDC5L, LCOR, NR1D2, NR1I3, TWIST2, ZFP64, EBF1, LHX3, MAZ, ZNF219, ZNF516, JUN, ELF4, BCL11A, MTA2, RFX8, SOX2, ZNF239, KLF6, DMRT1, ZNF133, HES7, ZFX, HMBOX1, FOSL1, ONECUT2, GMEB1, THAP2, TCF7, HES1, TFE3, BCL6, SIX4, PAX4, LHX1, ZNF641, ZNF281, SRF, ID2, FOXD4, GTF2IRD2, FOXO1, LHX6, HOMEZ, PBX4, ELF5, VTN, NRL, AHR, ZNF451, THAP5, NR2E1, ZNF195, TBX2, SPI1, CSDC2, PRDM8, NR1I2, PAX5, HNF4A, HEY2, ETV7, BHLHE22, CTCF, DBP, DLX4, HIF1A, MEIS2, SIX6, PBX1, KLF7, NFIC, TBR1, ZNF711, SPDEF, RXRB, NEUROG3, SIX3, BACH2, NHLH2, MYCN, SOX12, BAZ2A, GFI1, FOXB1, NPAS4, SP4, SOHLH1, ZNF142, ESR2, BHLHE41, TADA2A, TFDP2, ARID4B, ATF3, FOXA3, NEUROG2, E2F8, HMGB2, GLI2, TCF21, ZNF782, BATF3, ZNF648, PBRM1, KLF10, OVOL2, MAFG, HELT, ALX4, GATAD1, CREB3, NKX6-1, LMX1A, FOXA2, PRDM1, ZNF594, TBX10, NHLH1, ETS2, ZNF558, ZNF467, MTF1, TFCP2, MGA, LCORL, IRF6, HLF, VENTX, ZBED4, JUND, ZNF710, MLXIP, ESX1, SMAD4, ZNF774, HBP1, ALX3, PAX3, LBX1, FOXG1, ATF6, MBD2, ZNF483, PAX7, NR4A1, FOXK2, FEV, RXRA, NEUROG1, ZNF691, ZNF674, LIN28B, E2F7, SMAD3, ZNF354A, NFYB, CRX, TFDP3, ZNF513, CAMTA1, EGR2, ATF7, EMX2, PRDM10, TLX3, GRHL2, ELF3, WT1, SMAD7, SP5, NFE2L2, HIVEP3, BCL6B, IRF1, RBAK, NFIB, ZNF343, UBP1, TBX21, SOX7, GATA6, LHX9, POU4F2, ZNF311, ZSCAN20, SOX21, HMGA1, VEZF1, SCRT2, ZNF33B, NR3C2, GABPA, POU5F1, ZNF519, USF3, VSX1, TFAP2E, TGIF1, PROX1, SMAD6, ZFHX3, PRDM16, THRB, CREB3L1, YY1, E2F6, MYT1L, SOX9, NFKB2, POU3F1, OTX2, TP63, THAP11, NR2C1, NR5A1, ZNF653, ARID5B, ZNF639, THAP10, TAL2, NEUROD4, GCM1, SMAD2, TERB1, ADNP, ZNF286A, HES6, SSRP1, NKX3-2, ZNF300, POU1F1, ZNF302, SATB1, REL, ZSCAN29, INSM2, ZBTB8A, ZBTB42, ETV6, PAX1, SOX8, MXD4, ZBTB38, NR0B2, MAFB, NR3C1, MAFF, THAP8, MSX1, SMARCC1, MYT1, SIX2, PKNOX2, PIAS2, MEF2A, ZNF780A, NFKB1, EBF4, SMAD9, ZNF79, ZBTB32, TFAP4, MECP2, BMAL2, MBD3, HMGB3, MITF, MLX, NFYC, DDIT3, HEYL, FOXL2, TULP4, ZNF74, ZNF165, RCOR2, RUNX1, FIGLA, HNF1A, HES4, PRDM2, ZBTB3, NR1H4, FOXA1, DMRTB1, FOXI1, ALX1, ZBTB34, GATA3, KDM5A, ZNF319, TBX18, ONECUT1, CDX2, OSR2, NKX3-1, NR2C2, FOXD4L1, VSX2, POU6F2, E2F1, CDX1, ZBTB20, IKZF4, FOXJ1, ZNF713, RARA, RELA, TEAD2, ZNF408, STAT6, BCL11B, ZBTB44, ST18, ZNF333, ELK4, VAX1, ZNF169, ZBTB7B, POU2F1, SOX11, ZNF275, ATOH7, TULP2, TEF, MEIS3, GATA4, ZNF114, SP100, TGIF2, ZFAT, STAT5B, ZBTB41, CEBPG, BNC2, MEF2D, ZNF180, ZSCAN23, CEBPD, LYL1, ETV5, THAP12, TCF7L2, NCOR2, TP73, GMEB2, POU4F3, DNAJC1, ZNF12, PRRX2, PLAGL1, THAP9, KLF12, HMGXB4, ZBTB49, ZKSCAN2, GTF3A, ZNF707, MEIS1, EHF, EBF3, SETDB2, PIAS3, MECOM, KDM5C, THAP1, HIC1, ID4, L3MBTL4, IKZF1, MYC, BHLHE23, THAP7, ZNF557, ZNF778, ZNF800, STAT4, CAMTA2, SALL4, ZNF26, PAX2, BATF2, PITX3, IRF8, NR4A3, ZXDC, DPRX, HMX2, ZNF860, ZFTA, FOSL2, KLF2, ZNF697, PKNOX1, SOHLH2, CEBPE, ERG, OTP, ZFP41, ZBED2, E4F1, IKZF2, MSX2, ZBTB2, IRF2, SMARCE1, CEBPB, GATA2, ETV3, ZNF189, ZNF705D, MIER3, PBX3, MEF2B, BHLHE40, PROP1, ZEB2, GATA1, FOXN2, ETV1, TEAD1, ZFP1, RERE, NR2F1, KLF8, NR4A2, LHX2, HDX, NFATC1, TRERF1, NFATC4, ETV4, PIAS1, ZNF407, TFAP2B, HMGXB3, RCOR3, NKX2-5, FOXR1, FOXS1, UBTF, BAZ2B, GCM2, SMAD5, TAL1, NFE2L1, FOXP1, TBX15, ARID4A, MYOG, ZNF143, ATF1, VAX2, PAX8, ZHX3, AFF1, CREB3L2, ATOH8, POU3F2, ZXDA, SMAD1, RFX5, TOX4, NKX2-3, IRX4, ZFP57, GFI1B, ELF2, FOXP4, GBX2, GLI3, DMRT2, ZNF789, NKX6-2, ZNF536, ZBTB16, REST, PITX1, ZNF384, ZNF652, AHRR, ID1, TSC22D4, GRHL3, TFAM, NKX2-1, SOX13, KLF5, VDR, ZNF141, TFAP2A, ZNF334, EN2, BHLHA15, RCOR1, LHX5, OLIG3, DRGX, ATF2, HINFP, PITX2, ZNF554, AIRE, HES5, RFX6, DBX2, ZNF366, ZNF664, LMX1B, IRX1, IRF3, CREM, DMBX1, FOXN4, TBX3, KLF15, TSHZ1, ZNF770, ATF4, TFEB, ZNF596, PLAG1, NFATC2, IRX3, ZNF80, SNAI3, ZNF423, ARNT2, MYNN, HES3, ZNF512, TERF2, ZSCAN2, ZNF287, ASCL3, BARX2, ZFP62, TEAD4, MYOD1, ZNF644, ETS1, ASCL2, ZNF821, BBX, ZFP90, NANOG, FOXP3, CIC, PGR, SOX6, SOX30, MTA3, TBX6, NPAS1, LEUTX, USF2, HOPX, RORC, EN1, OTX1, IKZF5, DMRTA2, PRDM5, TBX1, ZNF317, SREBF2, NSD2, PAX6, TLX2, GLIS3, PHOX2B, PRRX1, DLX1, CUX1, NR2E3, ELF1, ZNF367, EGR1, NR1H3, MYSM1, ZBTB17, NFX1, ZGLP1, EGR3, SNAPC4, FOXE1, SOX10, ZNF341, SNAI1, ZNF827, SP3, FOXJ3, HMGA2, ZZZ3, PRDM6, TFCP2L1, YY2, ZNF217, E2F5, GSX1, ZNF292, MEOX1, NFE2L3, HIC2, LHX8, DLX2, ZNF532, HOXB13, ZNF92, NR6A1, TCFL5, INSM1, ZNF175, EBF2, RFX1, RFX2, ZNF573, MXD1, BATF, NRF1, LHX4, HIVEP1, ZNF337, TFDP1, CREB3L3, ZNF684, ZFPM1, ZNF846, TUB, HNF1B, DLX5, FLI1, MAX, MXD3, PAX9

Column: 41523_2021_258_MOESM5_ESM.xlsx-Sheet1-TF
Caption: analyzed by RNAseq with non-targeting control or FOXA1 siRNA (Fig. 3a and Supplementary Data **4**)  Supplementary Data 4
Genes (946): PHF1, RARB, NKX3-2, LHX6, KREMEN1, ZKSCAN2, NR3C1, BARX1, DUSP3, HOMEZ, ATF5, PROX1, ATF2, TBX2, RUNX2, PA2G4, GABPB1, TBR1, XBP1, ZNF628, NR1H2, GAS7, TAF13, ZRANB2, ZNF81, BCL6, MEIS1, EP300, ARID4A, ZFPM1, FOXA3, HIF1A, IRF9, TEAD4, MAFF, RCOR2, CREBZF, DUSP1, PCGF2, PRRX2, TADA3, CLASP1, SNAI2, RBPJ, YY1, ELF5, ZNF138, HES5, MLX, ESRRB, HLA-DRB1, MTERF1, ATF7, POU1F1, POU3F1, SIN3A, NFE2L1, MKX, ELMO2, IRF2, AATF, POU4F3, TARDBP, TRIM29, ZSCAN18, TAF12, CELF4, FOSL1, ELK1, ZNF69, RFXANK, GTF2H4, PAXBP1, MNT, TFCP2L1, ZSCAN31, FOXD4L1, DISP1, NKX2-2, TAF6, PLSCR1, BATF, ONECUT2, SNAI1, FOXE3, NSMAF, BMAL2, NFKB1, GCFC2, MYC, FLI1, ECSIT, ZIC5, SMAD4, NR4A1, MNX1, SMAD7, NEGR1, FEN1, TFAP2E, PPARD, FOXH1, ZSCAN2, TBX20, GRHL2, ZNF157, STAT3, TSC22D2, RARG, CREB5, NFIL3, TCF7, POU6F2, TULP4, ADARB1, FOXI2, ZNF19, KLF9, CDX2, UBN1, RUNX1T1, ZFP42, MEN1, ZSCAN9, CREBRF, TGIF2LY, ZSCAN12, MGA, CTCF, MAFK, QDPR, ZNF45, TFEC, ZNF70, ZNF117, HSF2, PBX2, CELF1, ZNF268, STAT5A, PSEN1, CREBL2, PGBD1, ZCRB1, TPR, ZNF281, DLX2, CUX1, TMED1, ESRRG, ELF4, TCF7L2, ZNF232, ZHX3, RORC, GTF2IRD1, AFF4, ZC3H8, TP63, RPGR, REL, PRDM1, PSEN2, EDF1, ZNF33A, NR6A1, PAX6, NOCT, SRF, MYT1, MESP1, TFAP4, ISL2, PDX1, ZKSCAN5, E4F1, ZNF274, FOXC1, ZNF71, IRF7, IRX4, NFE2, SLC26A3, PITX3, TGIF1, DLX1, IRX6, CREM, NR2C2, ETS1, HMGB2, NELFE, HDAC1, USP1, CREB3, VAV1, ETV2, HIRA, NR4A2, MID1, NFIX, ZNF33B, L3MBTL1, PURA, CRB1, NFYB, ZNF449, ESRRA, FOXD1, NKX6-2, IRF5, ZNF169, CERS3, SOX4, MYNN, EID1, ZNF287, DACH1, HAND1, LMX1B, LCOR, RUNX3, NR2E3, GHR, TEAD3, ZNF256, PHF5A, POU5F2, HEYL, HSFX2, FOXI1, MEIS2, FOXJ1, TP53, ATF6B, KLF10, STAT1, PBX4, LZTR1, ZNF135, CTNNB1, CBFB, ETV7, RXRA, HCFC1, ZNF367, PURB, FOXI3, SATB1, RUNX1, CERS5, CSRNP3, BARHL1, KLF15, ZHX2, FOXN4, MTBP, HOXC9, TCF12, ZGPAT, ZFHX3, CASP1, FOXD4L5, MLLT10, SIX1, FOXM1, HOXB2, MYPOP, THRB, POU3F2, PKNOX1, CASP4, CNOT8, NFIB, GATA4, SMAD6, ZBTB48, FOXP3, KLF5, SIM1, PTGER3, MYCN, SP3, TSC22D4, AFF1, ETV4, BASP1, GRHPR, FOXP2, SLC2A4RG, PTTG1, ZFP69B, TGIF2, NR3C2, FOXS1, FOXJ3, ARRB1, IRX5, ENO1, MYOG, HNRNPR, NR1I2, NFIA, CREB1, CRX, ZEB1, SHOX2, KDM5A, FOXD4L6, FOXD4, SIM2, ST18, CNBP, TFDP2, PCGF6, ZFP36L2, C2orf81, FOXP1, CITED1, EN2, BTAF1, FOXJ2, RBPJL, KLF4, ZXDC, SPEN, TBP, MEOX1, SCMH1, HOXC11, ZNF148, HOXB3, YEATS4, TAF4, GRID1, GABPA, RB1, POU6F1, HOXD10, CREB3L1, CIRSR, ZKSCAN3, TBX5, GTF2H2, CAVIN3, PBX1, RBCK1, NCOR1, ZNF483, RFXAP, GHRHR, TEF, ZNF215, KLF7, ZSCAN20, SOX13, SOX10, ZNF202, KDM5B, CAMTA2, SOX18, TFEB, LHX1, ZNF37A, CTRB1, BMAL1, E2F3, CSRNP1, DUSP4, ATF3, RARA, ZNF217, YBX1, ETV6, OVOL1, CERS4, TBX10, GCM1, CUX2, GTF2H3, HLX, ZNF83, GLI1, RELA, TFAP2C, MAFG, ZSCAN23, ZNF236, STAT2, KLF1, BACH1, GNRHR, HEY2, TRIM22, HOXD9, TBPL2, PRDM2, PBX3, MTA3, SCML1, TCEAL1, IRX2, BHLHE41, HIF3A, HOXC8, EGR1, ZHX1, BRD8, SPIC, ZBTB18, EGR4, POU5F1B, HOXB4, NKX1-2, SP1, CASP3, FOS, JUN, NPAS2, SLC30A9, RXRB, RXRG, NR4A3, ZSCAN29, TEAD2, ZNF500, ZBTB25, ZSCAN10, CRISP1, GIPR, E2F6, CAPN15, TRIM28, FOXO3, USF2, GMEB1, PKMYT1, ZSCAN22, BATF2, PITX1, NR0B2, TCF7L1, GEN1, NR1H4, ZNF277, PFDN1, NPAS1, ZEB2, ZNF219, KMT2A, LEPR, LSP1, HOXC6, MESP2, MECOM, CREB3L3, PRELID3B, RFX3, HESX1, TSHR, FBXW7, ZNF80, SIX4, ZSCAN16, USP4, TRERF1, ESR2, TFAP2B, ZNF165, SOX30, RFX5, MBD1, SMAD3, DMBX1, HMGA2, ZNF90, LBX2, BFSP1, CARHSP1, EGR2, NR1H3, TSEN2, MAX, SOX7, HNF4G, GATAD2A, ARX, PLAGL2, VSX2, CBL, ZBTB38, SIX2, ZNF639, MAFB, SP140, KLF12, EMID1, THRA, SPI1, SREBF1, DDIT3, CHID1, NFXL1, CCN6, ELK3, HSF1, TFCP2, ZGLP1, LMO2, GORASP1, NFYA, CERS6, PEG3, KLF16, HNRNPAB, NFIC, TSC22D1, ERF, TCF19, OTX1, RCOR1, NPAT, SOX9, HNF1A, LHX3, TADA2A, NOLC1, HMGA1, ZSCAN5B, ZNF18, NR2F2, TASP1, BATF3, CELF3, FOXK2, HOXD8, ZXDA, ZNF444, TRPS1, BARX2, EID3, AHCTF1, MTA2, YBX3, BLZF1, HMGB1, ELF2, ASCL2, NME1-NME2, PLAG1, HEY1, ZNF750, TEAD1, POU4F1, L3MBTL4, ZKSCAN7, SPDEF, HDAC2, E2F8, MSX2, PKNOX2, FOXN1, CSRNP2, ADNP, DMRT2, TSHZ3, CREB3L4, CEBPA, MMP14, ZNF213, ZNF24, RFX1, ZKSCAN1, TAF4B, CTBP1, ZNF174, ASCL1, CELF2, MEF2A, ZNF85, MAF, SOX6, FOXD3, STAT5B, ZNF133, BACH2, ZNF134, ZNF197, ZNF154, BORCS8-MEF2B, URB1, TBX18, MTF1, ZNF93, TFAM, TLX3, TBX6, IRX3, CARMIL2, HSF4, E2F2, SCAND1, FOXP4, NFYC, ESX1, TCF4, TBX15, NKX2-5, ZIC2, PRELID1, M6PR, STAT4, POU2F3, GATA1, NID1, KLF11, GATA5, NFE2L3, KLF2, DMTF1, GATA2, ID1, CLOCK, IRF4, CITED2, NR1I3, NFE2L2, ARNT, KLF3, LASP1, ZNF445, DRAP1, TBX19, KREMEN2, NKX3-1, MTA1, GMPR, ETV1, CEBPD, HOPX, FOXG1, HOXB7, POTEF, ZBTB17, PAX8, WT1, TWIST1, BCL3, ZFHX4, SNAPC2, FOXN3, HNF4A, SOX2, RORB, TAF5L, ZNF207, TAF7, TAF5, TSC22D3, JUNB, ADRB1, NR5A1, NUBP1, REST, HOXC13, NFATC1, CAMTA1, DBX2, UHRF1, NEUROD2, IRF6, HOXA5, STXBP1, GTF2I, OTX2, RERG, MAFA, ZNF41, EHF, KLF6, CBFA2T3, CELF5, ELF3, CERS2, HMG20B, HOXC4, SOX15, ETV3, GRPR, HSF5, SCRT1, MYRF, SIX5, ZSCAN5A, ZNF3, TCF3, FOXN2, SOX8, NME2, NFAT5, RCAN1, ZSCAN32, JDP2, SMAD5, ZKSCAN4, TLX1, CBFA2T2, EMX1, PGR, NFATC2, HMG20A, NOTCH1, BCL11B, SUPT6H, ZSCAN25, MASP1, HOXB13, GLMP, HOXA6, ETV5, BTG2, NR5A2, SNAI3, E2F4, MYBL2, IRF3, TAF10, NRL, CEBPB, ZNF189, ARID3A, VDR, HPR, FOXA1, ALX4, TRIM25, MITF, E2F7, IL17REL, AHR, SATB2, GNPAT, HDX, UBP1, KIRREL1, PPARG, GATAD2B, PDPR, MXD1, AEBP1, E2F5, USP3, POU2F1, CTDSP1, ZSCAN30, GLIS2, PID1, ZNF91, FOSB, HOXA10, ZNF75D, LEF1, HMX2, ZNF354A, SMAD1, ADNP2, SNAPC4, ETV3L, SOX12, GBX1, HNRNPK, NFX1, UFSP1, TP73, GATAD1, ZFP36L1, TBX1, TSHZ2, CCN4, GATA6, ALX3, HOXC10, NR2C1, CRISP3, ZNF92, ZBTB35, TAF1B, EGR3, BUD31, KAT7, E2F1, ATF6, RERE, BDKRB1, ZNF140, MLXIPL, ZNF446, EPAS1, STAT6, CNOT7, TFAP2A, TLX2, POU5F1, ZNF175, IRF1, LHX2, WNT5A, ZNF132, FOXC2, NFKB2, STRN3, ID3, NKX6-1, POU2F2, ATF1, RNF4, IRX1, FOXD2, CREB3L2, NR1D1, SNAPC5, SP4, LHX4, SALL2, MYCL, NR2F6, TBX3, ZNF394, VAX2, TFE3, SOX11, ZSCAN21, DLX6, GLI2, GLI3, ZFP37, MYT1L, DLX4, ZNF496, ATF4, MEF2D, CHIC1, CEBPG, LAMTOR3, SMAD2, HOXD1, MEIS3, MSRB2, MAZ, DYNLRB1, KCNH8, ETS2, ARNT2, NANOG, SUPT4H1, IL12RB1, SCML2, SREBF2, HR, SIX3, FOXK1, HLF, USF1, TCFL5, FOSL2, ZNF396, TCF25, NFATC4, PITX2, TBX4, ESR1, FOXR2, HINFP, ZNF397, NOTO, SPR, ERG, LMO4, CREBBP, DLX3, HOXC12, SCAND3, FUBP1, TCF15, ELK4, NR1D2, MEF2B, CARF, TFDP1, ZNF155, NFATC3, JUND, SRPRA, GRHL3, AR, HOXC5, LILRB1, EN1, SCARB1, HES6, MSL3, ZSCAN26, HIC1, RELB, OTP, RORA, GPRASP1, RHOXF1, CATSPERG, ZNF35, HCLS1, BHLHE40, GLIS3, MZF1, FOXD4L3, HES1, CDX1, IKZF3, NKX2-8, MEF2C, MED1, TGIF2LX, PHTF1, QSOX1, PPARA, SEBOX, LZTS1, TSHZ1, ELF1, HOXA4, ZNF263, TFDP3, GATA3, HMBOX1, FOXO4, DBP, QSOX2, FOXO1, ZNFX1, DUXA, IKZF4, REXO4, SMAD9, CAVIN2, ZKSCAN8, ANKRD30A
